Paper: PMC12238394
Gene lists read by software from the paper's tables and supplementary files (Rummagene). Names were converted to human gene symbols, whatever the organism studied; row order is not kept.

Column: 41598_2025_Article_6295.nxml-Table_3-Unnamed_0
Genes (5): AEN CINP HSD11B2 LGMN MCAT
